Paper: PMC9592927
Source: Rummagene, which extracts columns of genes from supplementary tables. Genes are given as human symbols even where the study used another organism, and not in the table's order.

Column: fonc-12-1003230.nxml--Target_genes_proteins
Caption: (The current literatures describing circRNAs in drug resistance and underlying mechanisms are listed in **Table 2**)  circRNAs function as miRNAs sponge in drug resistance of lung cancerMAPRE1RB1CC1ZNF300SIX1ROCK1ABCC1MYH9ADAM28HOXB5STAT3REV3LFXR1/PRCKIGOT1CBLL1PD-L1HOXA9YAP/PD-L1TGFBR2TWIST1APPBP2PDPK1CDKL1ROR1CRABP2GPRIN1MMP1/MMP17GRB2, FOXO1, and FOXO3CORO1CGRK5TRIM65KPNA4MDM2/P53GLUT1, HK2, and LDHAIGF1RCXCR4SHP2CARM1
Genes (31): ABCC1, ADAM28, APPBP2, CARM1, CBLL1, CD274, CDKL1, CORO1C, CRABP2, CXCR4, GOT1, GPRIN1, GRK5, HOXA9, HOXB5, IGF1R, KPNA4, MAPRE1, MYH9, PDPK1, PTPN11, RB1CC1, REV3L, ROCK1, ROR1, SIX1, STAT3, TGFBR2, TRIM65, TWIST1, ZNF300
